Source: Rummagene, which extracts columns of genes from supplementary tables. Genes are given as human symbols even where the study used another organism, and not in the table's order.

Genes (2260): A1CF, AADAC, AADAT, AAMDC, AASS, ABAT, ABCA12, ABCA13, ABCA3, ABCA4, ABCA5, ABCC2, ABCC6, ABCC8, ABCD1, ABHD4, ABHD5, ABITRAM, ACACB, ACADL, ACADVL, ACAT1, ACCS, ACMSD, ACO1, ACOX2, ACOX3, ACSM1, ACSM2A, ACSM3, ACSS3, ACTA1, ACTN2, ACTR3B, ACTR3C, ACY3, ADAM32, ADAMTS17, ADAMTS19, ADAMTSL3, ADARB2, ADAT3, ADCK1, ADCY1, ADCY9, ADD2, ADGRA3, ADGRG1, ADGRV1, ADH1C, ADHFE1, ADM2, ADORA1, ADPRHL1, ADSS1, AFAP1L2, AFDN, AFM, AFMID, AFP, AGAP3, AGAP4, AGAP5, AGAP9, AGBL5, AGFG2, AGPAT2, AGPAT3, AGT, AJAP1, AKAP6, AKR1E2, AKR7A3, ALAD, ALAS2, ALB, ALDH18A1, ALDH1A1, ALDH1L1, ALDH1L2, ALDH6A1, ALDH8A1, ALDOB, ALG2, ALK, ALKAL1, ALKAL2, ALOX12B, ALOXE3, ALPK3, AMDHD1, AMER3, AMHR2, AMY2A, AMY2B, ANGPTL3, ANKEF1, ANKLE1, ANKRD1, ANKRD18A, ANKRD20A1, ANKRD34A, ANKRD53, ANKRD6, ANKRD62, ANKRD65, ANO3, ANO5, ANO7, ANPEP, ANXA10, AOX1, AP1M2, AP3B2, APBB3, APC2, APCS, APLP1, APOBEC2, APOBEC3B, APOF, AQP11, AQP12A, AQP12B, AQP6, AQP8, ARC, ARFGAP3, ARFGEF3, ARHGAP28, ARHGAP39, ARHGDIG, ARHGEF10L, ARHGEF28, ARHGEF33, ARHGEF38, ARHGEF4, ARHGEF5, ARL14, ARMC5, ARMH3, ARNT2, ARPIN, ARRDC4, ARSL, ARVCF, ASAH2, ASAH2B, ASAP3, ASB15, ASB16, ASB4, ASCL5, ASIC1, ASIC3, ASIC4, ASL, ASNS, ASPHD1, ASPRV1, ATAD3C, ATCAY, ATF3, ATF4, ATG2B, ATP12A, ATP13A2, ATP2A1, ATP2A3, ATP2B2, ATP4A, ATP5MGL, ATP6V1G3, ATRNL1, AVEN, AZGP1, B3GAT1, B3GNT4, B3GNT7, B4GALT6, B4GALT7, BACE1, BACE2, BACH2, BAIAP2L1, BAIAP3, BANF2, BATF2, BBC3, BCAT1, BCL11A, BCL2L15, BCL2L2, BCS1L, BEAN1, BEGAIN, BEX1, BEX5, BGLAP, BICDL2, BLACAT1, BLNK, BLTP3A, BMERB1, BMF, BMP8B, BMX, BNIP1, BNIP3, BNIP5, BOK, BORCS8-MEF2B, BPHL, BPIFA2, BRICD5, BRINP1, BRME1, BRPF3, BRSK2, BSN, BSPRY, BTC, BTD, BTG2, BTRC, C10orf62, C10orf67, C11orf52, C11orf68, C13orf46, C14orf180, C16orf89, C17orf113, C19orf18, C19orf67, C19orf73, C19orf81, C19orf84, C1RL, C1orf105, C1orf115, C1orf210, C1orf226, C1orf53, C1orf74, C22orf23, C2CD4A, C2CD4B, C2orf92, C3, C3orf52, C4B, C4BPA, C4BPB, C5, C5orf46, C6orf132, C6orf163, C6orf52, C6orf58, C8A, C8B, C8G, C8orf34, C8orf48, C9orf50, CA14, CACFD1, CACNG4, CACTIN, CADM2, CADM4, CADPS2, CALML6, CALN1, CAMK2B, CAMK2N2, CAMKMT, CAMSAP3, CAND2, CAPN13, CARTPT, CASKIN1, CASP9, CASTOR2, CATSPER3, CATSPERB, CATSPERE, CATSPERQ, CBFA2T3, CBLC, CBLN3, CBS, CBY2, CCDC106, CCDC110, CCDC120, CCDC149, CCDC154, CCDC180, CCDC181, CCDC190, CCDC196, CCDC24, CCDC33, CCDC38, CCDC40, CCDC60, CCDC62, CCDC73, CCDC81, CCDC85C, CCDC87, CCDC9, CCER2, CCHCR1, CCKBR, CCL2, CCL27, CCL28, CCNC, CCNG1, CCNI2, CCNJL, CCNO, CD151, CD24, CDC20B, CDC34, CDC42BPG, CDC42EP1, CDC42EP5, CDC50B, CDH15, CDH22, CDH23, CDK10, CDK2AP2, CDK3, CDK5R2, CDKL4, CDKN1A, CDKN2B, CDNF, CEACAM19, CEL, CELA2A, CELA2B, CELA3A, CELA3B, CELF3, CELF4, CEP170B, CEP192, CEP70, CERKL, CERS4, CES3, CFAP126, CFAP206, CFAP210, CFAP221, CFAP58, CFAP65, CFAP73, CFAP90, CFAP91, CFAP92, CFAP97D1, CFAP97D2, CFAP99, CFB, CFI, CFTR, CGNL1, CHAC1, CHAD, CHAF1B, CHCT1, CHD5, CHDH, CHKA, CHMP4C, CHN2, CHRD, CHRDL2, CHRM3, CHRNA5, CHRNA7, CHRNB3, CHST8, CIB2, CIMAP3, CIMIP2A, CIMIP2B, CIMIP2C, CISD3, CITED4, CKB, CLCC1, CLCF1, CLCN7, CLCNKA, CLCNKB, CLDN1, CLDN16, CLDN2, CLDN3, CLDN4, CLDN6, CLDN7, CLDN8, CLDND2, CLEC16A, CLEC18A, CLEC18B, CLGN, CLHC1, CLMN, CLPS, CLPSL1, CLPSL2, CLTRN, CLUH, CLXN, CMC4, CMTM1, CMTM8, CNIH3, CNKSR1, CNKSR2, CNNM3, CNPY1, CNTD1, COA3, COBL, COL11A2, COL26A1, COL27A1, COL4A3, COLEC10, COMTD1, COPG2, COPRS, COQ8A, CORO7-PAM16, COX6A2, CP, CPA1, CPA2, CPA4, CPA5, CPB1, CPEB1, CPEB3, CPLANE2, CPO, CR1L, CRACR2B, CRAT, CRB3, CREB5, CRIP3, CRIPTO, CRY1, CRY2, CRYAB, CRYBA2, CRYGS, CRYZ, CSDC2, CSMD3, CSNK2A3, CSPG5, CST5, CSTL1, CTAGE15, CTCFL, CTH, CTIF, CTNNA2, CTNND2, CTPS2, CTRB1, CTRB2, CTRC, CTRL, CTU2, CTXND1, CUEDC1, CUX2, CUZD1, CXCL1, CXCL11, CXCL17, CXCL2, CXCL6, CXCL8, CXXC4, CXXC5, CYB5A, CYB5D1, CYP21A2, CYP27B1, CYP2C8, CYP2C9, CYP2E1, CYP3A5, CYP3A7, CYP4A11, CYP8B1, D2HGDH, DACT2, DAG1, DAND5, DAP, DAW1, DBNDD1, DBX2, DCAF11, DCAF4, DCLRE1A, DCST1, DCT, DCTN4, DDAH1, DDO, DDX31, DDX43, DECR2, DEFB1, DENND5B, DEPDC4, DEPP1, DHRS12, DHRS13, DHTKD1, DHX32, DIRAS1, DIRAS2, DIRAS3, DISP2, DLG3, DLK1, DMBX1, DMD, DMRTA1, DMTN, DNAAF8, DNAH12, DNAH14, DNAH2, DNAH5, DNAH6, DNAH7, DNAH9, DNAJB4, DNAJB9, DNAJC12, DNAJC22, DNAJC25-GNG10, DNAL4, DNALI1, DNASE1, DNASE1L2, DNM1, DNMBP, DNMT3B, DOK7, DPEP1, DPF1, DPP10, DRC4, DRC7, DRD4, DSCAML1, DSP, DTNA, DTNB, DUOX2, DUOXA2, DUS1L, DUSP15, DUSP23, DUSP8, DVL1, DYM, DYNLL2, DYNLRB2, DZIP1, EBF4, EBPL, ECHDC3, ECI1, ECI2, ECSIT, EDA, EDA2R, EDAR, EDC4, EDN1, EDN2, EEF1A1, EEF1AKMT3, EEF1B2, EEF1D, EEF2, EEIG1, EFCAB12, EFCAB6, EFHB, EGF, EGR1, EHHADH, EIF2AK3, EIF4B, EIF4E1B, EIF4EBP1, EIF4EBP3, EIF5AL1, ELAPOR1, ELL2, ELOVL7, EMILIN3, EML5, EML6, ENAM, ENKD1, ENKUR, ENO4, ENPP1, ENPP5, ENPP6, ENPP7, ENTPD3, ENTPD6, ENTPD7, ENTREP1, ENTREP2, EPB41L4B, EPB41L5, EPHA10, EPHA7, EPHA8, EPHB1, EPM2A, EPN3, EPO, EPOP, EPPK1, EPS8L2, EQTN, ERC2, ERICH5, ERICH6, ERLN, ERMAP, ERMARD, ERO1B, ERP27, ERRFI1, ERVMER34-1, ESRP2, ETFBKMT, ETNK2, ETV2, EVA1A, EVC2, EXD2, EXOC4, EXOSC6, EYS, F11, F3, F7, FAAH, FAAH2, FADS3, FAIM, FAM107B, FAM110C, FAM151B, FAM153A, FAM156A, FAM161A, FAM169A, FAM171A1, FAM174B, FAM184A, FAM186B, FAM193B, FAM217A, FAM221A, FAM222A, FAM227B, FAM229A, FAM241B, FAM3B, FAM47E, FAM53C, FAN1, FANCC, FANCG, FAXC, FBLL1, FBP2, FBRSL1, FBXL6, FBXO16, FBXO2, FBXO48, FBXO6, FBXW12, FBXW4, FBXW7, FBXW9, FDX2, FEV, FFAR3, FGA, FGB, FGD1, FGF10, FGF12, FGF13, FGF17, FGFR1, FGFR3, FGFRL1, FGG, FGL1, FHOD3, FIBCD1, FICD, FITM1, FITM2, FIZ1, FKBP11, FLRT2, FLRT3, FLT3, FNDC3A, FNDC4, FOSB, FOSL1, FOXA2, FOXA3, FOXD4L1, FOXI1, FOXL2, FOXO4, FOXP2, FOXP4, FRAS1, FREM1, FRK, FSCN2, FSD1L, FSTL3, FURIN, FUT1, FUZ, FYB2, FZD5, FZD8, FZD9, G6PC1, G6PC2, GABBR2, GABRB2, GAD1, GAD2, GADD45A, GADD45G, GAL, GAL3ST1, GALNT17, GALNT2, GAMT, GAREM1, GARIN2, GARIN4, GARIN5A, GARNL3, GAS2, GATA4, GATA5, GATA6, GATB, GATM, GCAT, GCKR, GCM1, GCNA, GCNT4, GCOM1, GDF10, GDF15, GDF7, GDNF, GDPD5, GFAP, GFER, GFPT1, GGA2, GGACT, GGT6, GGTLC1, GIGYF1, GIPC2, GIPR, GJB1, GJC3, GKAP1, GLOD5, GLP1R, GLRB, GLS2, GLYATL1, GLYATL2, GMNC, GNAT3, GNAZ, GNG13, GNG3, GNG4, GNG7, GNMT, GNRH2, GOLGA6L10, GOLGA6L4, GOLGA6L9, GOLGA7B, GOLGA8B, GOLGA8G, GOLT1A, GP2, GP9, GPC4, GPD1, GPHA2, GPHRB, GPR143, GPR150, GPR158, GPR160, GPR173, GPR27, GPR37, GPR37L1, GPR78, GPRASP2, GPRASP3, GPRIN2, GPSM1, GPT, GPT2, GRAMD1C, GRB10, GRB14, GRB7, GREB1, GRIA4, GRID2IP, GRIK5, GRIN1, GRM3, GRM4, GSC, GSR, GSTA1, GSTA2, GSTA4, GSTO2, GSTZ1, GUCA1C, GUCA2B, GYG2, H2AC18, H2AP, H3-5, H3C11, H3C13, H4C16, H4C6, HAAO, HABP2, HACD1, HAMP, HAND1, HAP1, HBB, HCN1, HCN2, HDAC11, HDHD3, HDLBP, HECTD3, HEPACAM2, HES6, HEXD, HID1, HIP1R, HMGCS2, HMSD, HMX2, HNF1A, HNF1B, HNRNPA1L2, HOMER2, HOOK1, HPCAL4, HPD, HPN, HPR, HPX, HRNR, HROB, HS6ST2, HSD17B8, HSD3B7, HSPA12A, HSPA4L, HSPB1, HSPB9, HTR3A, HTR3E, HTT, HUNK, HYAL4, HYI, HYOU1, ICA1, IDE, IDNK, IDUA, IER2, IFNLR1, IFRD1, IFRD2, IFT46, IFT54, IFT57, IFTAP, IGF1R, IGFBP2, IGFN1, IGLL1, IGSF9, IL11, IL17RB, IL17RE, IL22RA1, IL23A, IL31RA, IL32, IL9R, IMPA2, ING2, INHA, INPP5J, INS, INSC, INSM1, INSR, IPO4, ISOC1, ITGB6, ITIH1, ITIH4, ITLN1, ITPKA, ITPRID2, IZUMO2, IZUMO4, JADE1, JADE3, JMJD7, JPH1, JPH3, JUN, JUND, KANK4, KANSL1L, KASH5, KBTBD12, KCNA7, KCNB1, KCNB2, KCNE5, KCNG2, KCNH1, KCNH8, KCNIP1, KCNJ11, KCNJ13, KCNJ14, KCNJ16, KCNJ5, KCNK15, KCNK3, KCNK9, KCNN2, KCNQ1, KCNQ3, KCNQ5, KCNT1, KCTD14, KCTD15, KCTD8, KEL, KHDC1, KHDC1L, KHDRBS3, KIAA1549, KIAA1958, KIF12, KIF1A, KIF1C, KIF21A, KIFC3, KIRREL2, KLB, KLC3, KLF10, KLF11, KLF15, KLHDC10, KLHDC7A, KLHDC9, KLHL15, KLHL21, KLHL34, KLK1, KLK11, KLKB1, KNDC1, KPTN, KRABD3, KREMEN2, KRT18, KRT40, KRT78, KRT79, KRT8, KRT80, KRTAP1-1, KRTAP2-3, KRTCAP3, KSR1, L3MBTL4, LAMA1, LAMP3, LANCL2, LARGE2, LARP1, LARP1B, LCA5L, LCAT, LCMT2, LDHD, LEKR1, LENG9, LFNG, LGALS2, LGI2, LGR4, LGSN, LHB, LHFPL5, LHX5, LIF, LIME1, LIMS3, LIN7C, LINC02210-CRHR1, LINGO4, LIX1, LMF2, LMO3, LMTK1, LMTK2, LMX1B, LNX2, LONRF2, LOXL4, LPA, LPAR3, LRAT, LRG1, LRIG1, LRIG3, LRMDA, LRP3, LRRC2, LRRC24, LRRC28, LRRC36, LRRC37A3, LRRC56, LRRC61, LRRC7, LRRC70, LRRC75B, LRRC8E, LRRD1, LRRN1, LRRN4, LRRTM1, LSMEM1, LSMEM2, LUC7L, LY6G5C, LYG1, LYNX1-SLURP2, LYPD1, LZTR1, LZTS3, MACROD1, MAFA, MAFF, MAGIX, MAJIN, MAK, MAN1A1, MAP2, MAP3K21, MAP3K5, MAP3K9, MAP7, MAPK15, MAPK8IP1, MAPK8IP3, MAPK9, MAPT, MARS2, MARVELD2, MARVELD3, MAST1, MAT1A, MATCAP2, MATN4, MBD3, MBLAC1, MBOAT1, MCEE, MCFD2, MCMDC2, MCOLN3, ME3, MEI4, MEIS1, MEP1B, MEST, METTL27, METTL2B, MEX3D, MFSD6L, MGAT4C, MICA, MICAL3, MID1IP1, MIEF2, MINAR1, MISFA, MISP3, MKNK1, MKNK2, MKS1, MLF1, MLIP, MLST8, MLXIP, MMACHC, MMP25, MMP7, MMUT, MNX1, MOK, MORC4, MORN1, MOV10, MOV10L1, MPL, MPND, MPP3, MPP7, MPST, MPV17L, MRO, MROH1, MROH7, MRPL23, MSH4, MSI1, MSRB1, MST1, MSTN, MT-ATP6, MT-ATP8, MT-ND1, MT-ND2, MT-ND3, MT-ND4, MT-ND4L, MT1E, MT1F, MT1G, MT1H, MT1M, MT1X, MT2A, MTHFS, MTMR12, MTMR7, MTUS1, MTUS2, MXD3, MYADML2, MYBPC2, MYBPHL, MYC, MYEF2, MYH6, MYH7, MYL7, MYLK2, MYLK4, MYMX, MYO16, MYO3A, MYO5C, MYORG, MYRF, MYRIP, MYT1, MYZAP, NAA16, NACAD, NADK2, NAGLU, NALCN, NALF2, NANOG, NANOS1, NAT16, NATD1, NAV2, NBEAL1, NBEAL2, NBPF11, NBPF15, NBPF20, NCBP2L, NCCRP1, NCEH1, NCMAP, NDP, NECAB3, NEDD4L, NEK11, NEO1, NEURL3, NEURL4, NFIC, NFKBIZ, NIBAN1, NKPD1, NKX2-2, NKX2-8, NKX3-1, NKX6-1, NLE1, NLGN3, NLN, NLRP11, NLRP2B, NMUR2, NOL4, NOMO1, NOMO3, NOP53, NOPCHAP1, NOS1, NOS1AP, NOSIP, NOVA1, NOX1, NPAP1, NPAS1, NPAS2, NPAS4, NPC1L1, NPHP4, NPHS1, NPIPA5, NPIPB2, NPM2, NPPC, NPTX2, NPTXR, NR0B1, NR0B2, NR5A2, NR6A1, NRAP, NRCAM, NRG4, NRSN2, NRTN, NT5C3A, NT5C3B, NT5M, NTN1, NTN4, NTSR1, NUCB2, NUDT11, NUDT12, NUDT7, NUDT9, NUP62CL, NUPR1, NUPR2, NUTM2B, NUTM2D, NUTM2E, NXN, NYAP2, OBSCN, OBSL1, OCLN, OCM, OCRL, ODAD1, ODAD2, ODAM, ODC1, OGDHL, OLFM2, OLFM4, ONECUT1, OOEP, OPRL1, OR2T10, OR8D4, OR9Q1, OR9Q2, ORM1, ORM2, OSCP1, OSGIN1, OTUB2, OVOL2, OXER1, P2RX1, P2RX2, P4HB, PABPC1L, PABPC4, PACRG, PACS2, PACSIN1, PACSIN2, PACSIN3, PADI3, PAFAH2, PAIP2B, PAK3, PALM3, PAN2, PAPPA2, PAPSS1, PAQR7, PARD6A, PARVA, PAX2, PAX4, PAX6, PAXIP1, PBLD, PBX1, PCDH10, PCDH15, PCDH20, PCDHA10, PCDHA12, PCDHA13, PCDHA3, PCDHA4, PCDHA5, PCDHA6, PCDHA7, PCDHB1, PCDHB13, PCDHB15, PCDHB4, PCDHB5, PCDHB6, PCDHB8, PCDHGA3, PCDHGA4, PCDHGA6, PCDHGA7, PCDHGB5, PCDHGB7, PCK2, PDCD4, PDE11A, PDE6H, PDE8A, PDGFA, PDIA2, PDIK1L, PDK2, PDK4, PDX1, PDZD8, PDZK1, PDZK1IP1, PEG3, PELI2, PELI3, PERM1, PEX1, PEX11G, PEX5, PEX5L, PEX7, PF4, PF4V1, PFAS, PFKFB1, PGA5, PGAM2, PGAM5, PGAP2, PGAP6, PGBD5, PGBDF, PGCKA1, PGGHG, PGLYRP4, PGM1, PGM2L1, PHETA1, PHEX, PHF8, PHKA1, PHYHD1, PHYHIPL, PIERCE1, PIGA, PIGQ, PIK3AP1, PIK3R2, PIKFYVE, PITPNM2, PIWIL2, PIWIL4, PKD2L2, PKDREJ, PKIB, PLA2G12A, PLA2G1B, PLAAT1, PLAAT5, PLCXD2, PLEKHG3, PLEKHG4, PLEKHG7, PLEKHH1, PLEKHH3, PLIN1, PLIN4, PLIN5, PLPP5, PLSCR2, PLSCR4, PLXNA2, PLXNB1, PM20D1, PM20D2, PMF1-BGLAP, PNLDC1, PNLIP, PNLIPRP1, PNMA3, PNMA8B, PNPLA7, POLE, POLI, POLL, POLR3G, POMT2, POU2AF3, PPM1H, PPP1R14B, PPP1R16A, PPP1R1A, PPP1R26, PPP1R27, PPP1R36, PPP1R3C, PPP1R42, PPP2R1B, PPP2R2C, PPP2R2D, PPY, PRAME, PRDM5, PRDX4, PRKAA2, PRKD1, PRLR, PRMT3, PRODH2, PROSER1, PROX1, PRPF40B, PRPS2, PRR36, PRRG2, PRRT3, PRSS1, PRSS16, PRSS2, PRSS22, PRSS27, PRSS3, PRSS8, PRTN3, PSAT1, PSD3, PSEN2, PSG5, PSMD6, PSPH, PSPN, PSTPIP2, PTCH2, PTDSS2, PTF1A, PTH2, PTH2R, PTP4A1, PTP4A3, PTPN20, PTPN21, PTPN3, PTPRF, PTPRH, PTPRN2, PTPRU, PUS10, PUS7, PVR, PWWP3B, PXMP2, PXYLP1, PYDC1, QPRT, QRICH2, QSOX2, RAB11FIP3, RAB11FIP4, RAB11FIP5, RAB15, RAB17, RAB26, RAB3C, RAB3D, RAB40C, RAB43, RAB6D, RAD52, RADIL, RAET1L, RAMP1, RAP1GAP, RAP1GAP2, RARRES2, RASAL1, RASEF, RASGEF1A, RASGRP3, RASSF10, RBFOX3, RBM11, RBM20, RBP1, RBP2, RBPJL, RBSN, RDH16, REELD1, REEP1, REEP6, REG1A, REG1B, REG3A, REG3G, RELB, REPIN1, REPS2, RETREG1, RETREG2, RETREG3, RFNG, RGL3, RGMB, RGN, RGPD8, RGS22, RGSL1, RHBDL3, RHBG, RHCG, RHOB, RHOBTB1, RHOBTB3, RHOD, RHPN1, RIC3, RIDA, RIMS1, RIMS3, RIPK4, RIPOR3, RNASE1, RNASE13, RND1, RNF144A, RNF186, RNF212, ROPN1, ROR1, RORC, RPH3AL, RPL12, RPL13, RPL17, RPL18A, RPL29, RPL3, RPL34, RPL35, RPL36, RPL3L, RPL7A, RPL8, RPS10, RPS12, RPS2, RPS26, RPS5, RPS6KA6, RPS6KL1, RPS9, RPUSD4, RRAD, RRAGD, RRBP1, RSPH1, RUNDC3A, RWDD2A, RYR2, S100A7, SAA1, SAA2, SAA4, SACK1F, SACK1G, SALL1, SALL2, SAP25, SARDH, SARM1, SAT1, SAV1, SAXO5, SBK1, SCAMP5, SCAND3, SCD5, SCGB1C1, SCGB1C2, SCGB1D2, SCGB2B2, SCGB3A2, SCGN, SCLY, SCMH1, SCN8A, SCN9A, SCNN1D, SCTR, SCUBE2, SCYL3, SDC4, SDR42E1, SEC11C, SEC14L5, SEC16B, SEC23B, SEC61A1, SEL1L, SELENOO, SELENOV, SEMA3B, SENP8, SERAC1, SERINC4, SERP2, SERPINA1, SERPINA3, SERPINA4, SERPINB1, SERPINB2, SERPINB3, SERPINB4, SERPIND1, SERPINI2, SESN2, SEZ6L2, SFTPA2, SFTPB, SFTPD, SFXN4, SGCZ, SGK2, SGMS2, SGPP1, SGSM1, SGTA, SH2B2, SH2D6, SH2D7, SH3BP4, SH3GL2, SH3GL3, SH3GLB2, SH3RF2, SH3YL1, SHANK2, SHB, SHC2, SHROOM2, SHTN1, SIAE, SIDT2, SIGLEC11, SIK2, SIL1, SIRT1, SIRT3, SIX2, SIX5, SLAIN1, SLC10A5, SLC12A1, SLC15A1, SLC15A2, SLC16A10, SLC16A12, SLC1A2, SLC1A4, SLC1A7, SLC22A1, SLC22A11, SLC22A14, SLC22A15, SLC22A23, SLC22A31, SLC22A5, SLC22A9, SLC25A10, SLC25A16, SLC25A2, SLC25A21, SLC25A22, SLC25A27, SLC25A30, SLC25A37, SLC25A40, SLC25A41, SLC25A47, SLC25A48, SLC26A1, SLC26A7, SLC26A9, SLC29A1, SLC29A2, SLC29A4, SLC2A11, SLC2A12, SLC2A13, SLC2A14, SLC30A2, SLC30A8, SLC34A2, SLC35D2, SLC35F3, SLC35G5, SLC37A3, SLC38A12, SLC38A3, SLC38A4, SLC38A5, SLC39A14, SLC39A5, SLC39A8, SLC41A1, SLC41A2, SLC43A1, SLC45A2, SLC4A3, SLC5A5, SLC5A8, SLC60A1, SLC61A1, SLC66A1, SLC6A17, SLC7A1, SLC7A11, SLC7A2, SLC7A8, SLC8A2, SLC9C2, SLC9D1, SLIT1, SLITRK1, SLITRK2, SLX1B, SMARCAL1, SMARCD2, SMARCD3, SMCO2, SMIM1, SMIM10L2A, SMIM14, SMLR1, SMO, SMOC1, SMPDL3A, SMPDL3B, SNAP25, SND1, SNTB1, SNTG2, SOD2, SORCS1, SORD, SOWAHA, SOX10, SOX4, SOX8, SOX9, SP4, SP5, SPACA3, SPAG4, SPATA13, SPATA17, SPATA18, SPATA7, SPDYA, SPIN1, SPINK1, SPINK13, SPINK7, SPMIP1, SPMIP6, SPMIP8, SPR, SPRING1, SPRR2A, SPSB1, SPSB4, SPTBN2, SPTBN4, SPTBN5, SPTSSB, SPX, SQSTM1, SRCAP, SRCIN1, SRF, SRPRB, SRRM5, SRSF12, SRXN1, SSC4D, SSR4, SSTR1, ST18, ST20-MTHFS, ST7, ST8SIA3, STAP2, STARD10, STEAP3, STIL, STIMATE-MUSTN1, STK11, STK32A, STK33, STK36, STK38L, STKLD1, STMND1, STOX1, STRN4, STX19, STXBP4, STXBP5, STXBP6, STYXL1, SUCO, SULT1E1, SUMO4, SUSD4, SVOP, SWT1, SYBU, SYCE1, SYCE1L, SYCN, SYCP2L, SYCP3, SYN3, SYNGR1, SYPL2, SYT12, SYT3, SYT4, SYT6, SYTL5, SYVN1, TAC3, TACSTD2, TAF6L, TAPT1, TAS2R31, TATDN1, TBC1D13, TBC1D22B, TBC1D24, TBC1D30, TBC1D32, TBC1D3C, TBC1D3D, TBKBP1, TC2N, TCEA3, TCERG1L, TDRD15, TDRD9, TDRP, TEAD4, TECTA, TEF, TEKT2, TEKT5, TEN1, TENT5C, TESMIN, TEX11, TEX2, TF, TFAP2C, TFPI2, TGM3, TGM4, TGM5, TH, THAP12, THPO, THRB, TIFA, TIMD4, TIMM23B, TLCD4, TLCD4-RWDD3, TLCD5, TLE1, TLE2, TLE6, TLX3, TM4SF1, TM7SF3, TMC4, TMCO4, TMED6, TMED7-TICAM2, TMEFF2, TMEM125, TMEM131L, TMEM132D, TMEM14A, TMEM163, TMEM164, TMEM17, TMEM179, TMEM182, TMEM184A, TMEM185B, TMEM196, TMEM198, TMEM217, TMEM220, TMEM229A, TMEM254, TMEM266, TMEM268, TMEM52, TMEM61, TMEM63C, TMEM72, TMEM74, TMEM81, TMEM8B, TMEM9, TMEM95, TMEM97, TMOD1, TMPRSS11D, TMPRSS12, TMPRSS2, TMPRSS7, TMPRSS9, TMT1A, TMTC4, TMUB1, TNFRSF12A, TNFRSF19, TNK1, TNKS, TNNI3K, TNR, TOM1L1, TOMM20L, TOMM34, TP53INP1, TPD52L1, TPPP, TPRN, TPST2, TRAM1, TRAP1, TRHDE, TRIB1, TRIB2, TRIM17, TRIM34, TRIM45, TRIM47, TRIM50, TRIM58, TRIM60, TRIM63, TRIM7, TRIM74, TRMT10A, TRMT11, TRMT9B, TRO, TRPM4, TRPV1, TRPV3, TRPV6, TSACC, TSHR, TSNARE1, TSPAN13, TSPAN15, TSPAN17, TSPAN33, TSPO2, TSPOAP1, TSPYL4, TSSK3, TST, TTC23L, TTC24, TTC31, TTC38, TTC39A, TTC6, TTC9B, TTLL11, TTLL5, TTLL7, TTLL9, TUBA8, TUBB2A, TUBB2B, TUBB3, TUBB4A, TUBB8, TUBG2, TXNDC16, TXNL4B, TYSND1, UBD, UBE2H, UBE2U, UBQLNL, UBXN6, UCK1, UGDH, UGT1A9, UGT2B15, UGT2B7, UGT8, ULK1, UMOD, UNC5CL, UNC5D, UNC79, UPK3BL1, USP27X, USP51, UST, VANGL2, VAT1L, VAV2, VAX2, VIPR2, VIT, VLDLR, VNN1, VPS13D, VPS37D, VPS51, VTN, VWA2, VWA3A, VWA3B, VWA5A, VWA5B2, VWC2, VWCE, VXN, WASF3, WBP1, WDFY2, WDR13, WDR17, WDR19, WDR49, WDR5, WDR62, WDR91, WDR97, WFIKKN1, WIPF3, WLS, WNK2, WNK3, WNT11, WNT9A, WRNIP1, WWC1, XAGE1B, XAGE2, XBP1, XK, XKR4, XKR6, XKRX, XPR1, YBX2, YBX3, ZBED3, ZBED6, ZBTB18, ZBTB3, ZBTB40, ZBTB42, ZBTB5, ZBTB6, ZC3H12A, ZC3H7B, ZCCHC3, ZCWPW1, ZDBF2, ZDHHC1, ZDHHC11B, ZDHHC2, ZDHHC23, ZER1, ZFAND4, ZFP3, ZFP36L1, ZG16, ZKSCAN4, ZKSCAN7, ZKSCAN8, ZNF140, ZNF165, ZNF189, ZNF205, ZNF219, ZNF286A, ZNF311, ZNF317, ZNF334, ZNF33B, ZNF358, ZNF382, ZNF385C, ZNF396, ZNF442, ZNF444, ZNF468, ZNF48, ZNF501, ZNF503, ZNF510, ZNF550, ZNF589, ZNF598, ZNF608, ZNF620, ZNF625, ZNF628, ZNF646, ZNF664, ZNF676, ZNF684, ZNF691, ZNF696, ZNF697, ZNF700, ZNF704, ZNF709, ZNF710, ZNF711, ZNF76, ZNF77, ZNF771, ZNF784, ZNF837, ZNF850, ZNF853, ZNF860, ZNF862, ZNF878, ZNF879, ZNF98, ZNG1F, ZNRF3, ZRANB3, ZSCAN2, ZSCAN23, ZSWIM5, ZXDA, ZXDB, ZXDC
Column: 41421_2021_271_MOESM23_ESM.xlsx-Table_S10-5-Marker_genes_of_subcluster_11_of_ductal_cell
Caption: were clustered into four major populations (C2, C6, C10, C19) (Fig. 3a; Supplementary Table **S10**)  Table S10

Genes (733): ABCB11, ABI1, ABL1, ABRAXAS1, ACKR3, ACSL3, ACVR1, ACVR1B, ACVR2A, AEN, AFF3, AFF4, AKT1, AKT2, AKT3, ALK, ALKBH2, ALKBH3, AMER1, ANK1, APC, APEX1, APEX2, APLF, APOBEC3B, APTX, AR, ARAF, AREG, ARHGAP5, ARID1A, ARID1B, ARID2, ARNT, ASXL1, ATM, ATP1A1, ATP2B3, ATR, ATRIP, ATRX, AURKA, AXIN1, AXIN2, AXL, B2M, BAP1, BARD1, BAZ1A, BCL10, BCL11A, BCL11B, BCL2, BCL2L1, BCL6, BCOR, BCORL1, BIRC3, BIRC5, BLM, BMP5, BMPR1A, BRAF, BRCA1, BRCA2, BRD4, BRIP1, BTG1, BTK, BUB1B, CACNA1D, CALR, CAMTA1, CANT1, CARD11, CARS1, CASP8, CBFA2T3, CBFB, CBL, CBLB, CCDC6, CCNB1IP1, CCND1, CCND2, CCND3, CCNE1, CCNH, CCNO, CD274, CD79A, CD79B, CDC73, CDH1, CDH10, CDH11, CDK12, CDK2, CDK4, CDK6, CDK7, CDK8, CDKN1A, CDKN1B, CDKN1C, CDKN2A, CDKN2B, CDKN2C, CDX2, CEBPA, CENPS, CENPX, CETN2, CHAF1A, CHD1, CHD2, CHD4, CHEK1, CHEK2, CHIC2, CIC, CIITA, CLIP1, CLK2, CLTCL1, CNBP, CNOT3, COL7A1, CRBN, CREB3L1, CREB3L2, CREBBP, CRKL, CRLF2, CRNKL1, CRTC1, CRTC3, CSF1R, CSF3R, CTCF, CTNNB1, CTNND2, CTR9, CUL1, CUL3, CUL4A, CUL5, CUX1, CXCR4, CYLD, CYP17A1, CYSLTR2, DAXX, DCLRE1A, DCLRE1B, DCLRE1C, DDB1, DDB2, DDIT3, DDR2, DDX10, DDX3X, DDX5, DDX6, DICER1, DIS3, DIS3L2, DKC1, DMC1, DNM2, DNMT1, DNMT3A, DNTT, DOCK8, DPYD, DROSHA, DUT, EBF1, EED, EGFR, EIF3E, EIF4A2, ELANE, ELF3, ELF4, ELK4, ELL, ELOA, EME1, EME2, EMSY, ENDOV, EP300, EPAS1, EPCAM, EPHA2, EPHA3, EPHA7, EPHB1, EPS15, ERBB2, ERBB3, ERBB4, ERC1, ERCC1, ERCC2, ERCC3, ERCC4, ERCC5, ERCC6, ERCC8, EREG, ERF, ERRFI1, ESR1, ETNK1, ETV6, EWSR1, EXO1, EXT1, EXT2, EZH2, EZR, FAAP100, FAAP20, FAAP24, FAH, FAM135B, FAM47C, FAN1, FANCA, FANCB, FANCC, FANCD2, FANCE, FANCF, FANCG, FANCI, FANCL, FANCM, FAS, FAT1, FAT4, FBXW7, FEN1, FES, FGF19, FGF3, FGF4, FGFR1, FGFR2, FGFR3, FGFR4, FH, FHIT, FLCN, FLT1, FLT3, FLT4, FOXA1, FOXL2, FOXP1, FRK, FRS2, FUBP1, FUS, G6PD, GALNT12, GAS7, GATA1, GATA2, GATA3, GBA1, GEN1, GFI1, GJB2, GLI1, GLI2, GLI3, GNA11, GNA13, GNAQ, GNAS, GPC3, GRB2, GREM1, GRIN2A, GSK3B, GSTT1, GTF2H1, GTF2H3, GTF2H4, GTF2H5, H2AX, H3-3A, H3C2, HDAC1, HDAC2, HELQ, HES1, HEY1, HFE, HFM1, HGF, HIF1A, HIP1, HLTF, HMBS, HMGA2, HMGB1, HNF1A, HNRNPA2B1, HOOK3, HOXA11, HOXB13, HRAS, HUS1, HUS1B, IDH1, IDH2, IGF1R, IGF2, IKBKE, IKZF1, IL6ST, IL7R, INPP4B, IRS2, ITGAV, ITK, JAK1, JAK2, JAK3, JMJD1C, JUN, KCNJ5, KDM5A, KDM5C, KDM6A, KDR, KEAP1, KIT, KLF4, KMT2A, KMT2C, KMT2D, KNL1, KRAS, LASP1, LATS1, LATS2, LCK, LEF1, LIFR, LIG1, LIG3, LIG4, LMNA, LMO1, LRP1B, LZTR1, MAD2L2, MAP2K1, MAP2K2, MAP2K4, MAP3K1, MAPK1, MAX, MBD4, MCL1, MDC1, MDM2, MDM4, MECOM, MED12, MEF2B, MEN1, MET, MGA, MGMT, MITF, MLH1, MLH3, MLLT3, MLST8, MMS19, MNAT1, MPG, MPL, MPLKIP, MRE11, MSH2, MSH3, MSH4, MSH5, MSH6, MTAP, MTOR, MUS81, MUTYH, MYB, MYC, MYCL, MYCN, MYD88, MYOD1, NAB2, NABP2, NBN, NCOA3, NCOR1, NCOR2, NDRG1, NEIL1, NEIL2, NEIL3, NF1, NF2, NFE2L2, NFIB, NFKBIA, NHEJ1, NHP2, NKX2-1, NME1, NONO, NOP10, NOTCH1, NOTCH2, NOTCH3, NOTCH4, NPM1, NRAS, NRG1, NRG3, NSD2, NSD3, NT5C2, NTHL1, NTRK1, NTRK2, NTRK3, NUDT1, NUP93, OGG1, PAK1, PALB2, PARP1, PARP2, PARP3, PARP4, PAX3, PAX5, PAX7, PAX8, PBRM1, PCDH9, PCNA, PDCD1LG2, PDGFB, PDGFRA, PDGFRB, PDPK1, PEDS1, PER1, PER2, PER3, PHF6, PHOX2B, PICALM, PIK3CA, PIK3CB, PIK3CD, PIK3R1, PIK3R2, PIK3R3, PIM1, PLCG2, PLXNA1, PLXNB1, PML, PMS1, PMS2, PNKP, POLB, POLD1, POLD3, POLD4, POLE, POLE2, POLE3, POLE4, POLG, POLH, POLI, POLK, POLL, POLM, POLN, POLQ, POT1, POU2AF1, POU5F1, PPARG, PPM1D, PPP2R1A, PPP2R2A, PPP4R1, PPP4R2, PPP4R3A, PPP4R3B, PPP4R4, PPP6C, PRCC, PRDM1, PRDM16, PRDM9, PREX2, PRF1, PRKACA, PRKAR1A, PRKCH, PRKDC, PRPF19, PRSS1, PSIP1, PTCH1, PTEN, PTK2, PTK6, PTPN11, PTPN13, PTPRD, PTPRT, QKI, RAC1, RAD1, RAD18, RAD21, RAD23A, RAD23B, RAD50, RAD51, RAD51B, RAD51C, RAD51D, RAD52, RAD54B, RAD54L, RAD54L2, RAD9A, RAD9B, RAF1, RANBP2, RAP1GDS1, RARA, RASA1, RB1, RBBP8, RBM10, RBX1, RDM1, RECQL, RECQL4, RECQL5, RET, REV1, REV3L, RFC1, RFC2, RFC3, RFC4, RFC5, RFWD3, RGS7, RHBDF2, RHEB, RHOA, RHOH, RICTOR, RIF1, RIT1, RMI1, RMI2, RNF168, RNF213, RNF4, RNF43, RNF8, ROS1, RPA1, RPA2, RPA3, RPA4, RPS6KA3, RPS6KB1, RPTOR, RRM2B, RUNX1, RUNX1T1, RXRA, SBDS, SDC4, SDHA, SDHAF2, SDHB, SDHC, SDHD, SEM1, SERPINA1, SERPINB3, SETBP1, SETD2, SETMAR, SF3B1, SFPQ, SGK1, SH2B3, SH2D1A, SHOC2, SHPRH, SLC25A13, SLC29A1, SLC34A2, SLC45A3, SLIT2, SLX1A, SLX4, SMAD2, SMAD3, SMAD4, SMARCA1, SMARCA2, SMARCA4, SMARCB1, SMO, SMUG1, SOCS1, SOS1, SOX2, SOX9, SPEN, SPO11, SPOP, SPRED1, SPRTN, SPTA1, SRC, SRGAP3, SRSF2, SRY, STAG2, STAT3, STK11, SUFU, SUZ12, SYK, TBL1XR1, TBX3, TCF3, TCF7L2, TCL1A, TDG, TDP1, TDP2, TEAD2, TELO2, TERT, TET1, TET2, TFE3, TGFBR1, TGFBR2, THBS2, TIMELESS, TMEM127, TMPRSS2, TNFAIP3, TOP2A, TOP3A, TOP3B, TOPBP1, TP53, TP53BP1, TP63, TPMT, TRAF7, TREX1, TREX2, TRIM37, TSC1, TSC2, TSHR, TSPAN31, TYK2, U2AF1, UBE2A, UBE2B, UBE2N, UBE2T, UBE2V2, UGT1A1, UNG, UROD, USP1, USP6, USP8, UVSSA, VEGFA, VHL, WAS, WDR48, WIF1, WRN, WT1, XAB2, XPA, XPC, XPO1, XRCC1, XRCC2, XRCC3, XRCC4, XRCC5, XRCC6, YAP1, ZBTB16, ZFHX3, ZNF217, ZNF479, ZNF703, ZNF750, ZNRF3
Column: 41421_2021_271_MOESM32_ESM.xlsx-Table_S19-Supplementary_Table_19_Targeted_NGS_for_733_cancer_related_genes
Caption: the manufacturer’s instructions. In all, 733 targeted cancer-related genes were listed in Supplementary Table **S19**  Table S19

Genes (294): ABCC3, ACADVL, ACSM3, ACSS1, ACTN4, ADRA2A, AFDN, AGRN, AHCYL1, AKAP7, AKAP9, ALDH1A1, ALDH3A2, ALKAL2, AMBP, AMOTL2, ANAPC16, ANXA2, ANXA3, ANXA4, ANXA5, ANXA9, APLP2, APP, AQP1, ARHGAP24, ARL6IP1, ARSL, ATF3, ATP1A1, ATP1B1, ATP5F1A, ATP5F1C, ATP5MC2, ATP5ME, ATP5MK, ATP5PF, BEX1, BEX3, BICC1, C12orf75, C6, CA2, CADM1, CADPS, CAV2, CCDC198, CCDC9B, CCL2, CCN2, CCND1, CD24, CD44, CD59, CD81, CDC42EP1, CETN2, CFTR, CHCHD10, CIRBP, CITED4, CKB, CLDN1, CLDN10, CLDN3, CLU, CNKSR3, CNN3, COL18A1, COMTD1, COX20, COX5B, COX7C, COXFA4, CRYZ, CTNND1, CTSH, CXADR, CXCL1, CXCL2, CYB5A, CYS1, CYSTM1, DAB2, DAPL1, DCDC2, DDX17, DEFB1, DHRS7, DSP, DSTN, DUSP1, ECHDC2, EEF1A1, EGR1, ELF3, ENC1, EPCAM, EPHB6, ERGIC1, ERH, ERICH5, ERRFI1, FAIM, FAM133B, FAM3B, FBXO21, FGFR2, FGFR3, FGGY, FLRT2, FOS, FOSB, FOXA2, FOXO3, FRMD4A, FXYD2, GABARAP, GAS6, GATM, GLIS3, GLUL, GMNN, GSTP1, GTF2H5, GTF2I, GYPC, H4C3, HES1, HES4, HHEX, HMGN1, HMGN2, HMGN3, HNF1B, HNRNPA1, HOMER2, HOOK2, HSD17B2, ID4, IDH2, IER2, IER3, IL20RA, INS, ISYNA1, JADE1, JCAD, JUN, KCNJ15, KCNJ16, KIF12, KIFC3, KLF6, KRT18, KRT8, LAPTM4A, LEFTY1, LUC7L3, LURAP1L, MAGI1, MAOA, MEIS1, MEIS2, METRN, MGST2, MMP24OS, MMP7, MPC2, MPP1, MT-ATP6, MT-CO1, MT-CO2, MT-CO3, MT-CYB, MT-ND1, MT-ND2, MT-ND3, MT-ND4, MT1E, MT1F, MUC6, NDRG2, NDUFA1, NDUFA13, NDUFA2, NDUFB1, NDUFC1, NEURL3, NFIA, NFIB, NFIC, NPY1R, NTRK2, NUAK2, NUDT4, PBX1, PBX3, PCBD1, PDCD4, PDGFD, PEBP1, PERP, PHGDH, PKHD1, PLPP2, PMEPA1, PNISR, PNKD, PNRC1, PPDPF, PPP1R1B, PRDX3, PRDX5, PROX1, PTP4A1, QSOX1, RAB3IP, RAMP1, RASSF4, RBM47, RBP1, RCAN1, RHOB, RHOBTB3, RIC3, RTN3, RTN4, S100A1, S100A10, S100A13, SAT2, SCD5, SCTR, SDC4, SEC11C, SELENOP, SERPINA1, SERPINA4, SERPINA5, SERPINA6, SERPING1, SFRP5, SH3YL1, SKP1, SLC17A4, SLC37A4, SLC3A1, SLC44A3, SLC4A4, SMC3, SOAT1, SOD1, SOD2, SOD3, SORBS2, SOX6, SOX9, SPATS2L, SPINT2, SPP1, SRP14, STARD10, SUCLG1, TACSTD2, TCEA3, TESC, TFPI2, TM4SF1, TM4SF4, TMEM205, TMEM59, TMEM63A, TMT1A, TNFRSF12A, TPM1, TRPV6, TSPAN8, TSTD1, TTLL7, TTYH1, TUSC3, UBB, UGT2A3, UQCR10, UQCRB, UQCRQ, VAMP2, VTN, WNK2, WWTR1, ZBTB16, ZBTB20, ZFP36L1
Column: 41421_2021_271_MOESM18_ESM.xlsx-Table_S5-1-Supplementary_Table_5_Marker_genes_of_total_clustering_analysis_of_the_human_PDAC_single_cell_RNA_sequencing
Caption: B cell, T cell, fibroblast, and monocyte/macrophage (Fig. 1d; Supplementary Fig. S3 and Table **S5**)  Table S5

Genes (259): ACP5, ACSL1, ACTB, AIF1, AKR1B1, ALOX5AP, AP1S2, AP2S1, APOC1, APOE, AREG, ARHGDIB, ARPC1B, ARPC2, ARPC3, ARPC5, ARRB2, ASAH1, ATP1B3, ATP5F1E, ATP6V0B, ATP6V1B2, ATP6V1F, BCL2A1, BRI3, C1QA, C1QB, C1QC, C1orf162, C3AR1, C5AR1, CALHM6, CAPG, CCL20, CCL3, CCL3L1, CCL4, CCL4L2, CD14, CD163, CD300A, CD302, CD37, CD53, CD68, CD74, CD83, CD86, CD9, CEBPB, CEBPD, CELF2, CFD, CH25H, CHMP1B, CKLF, CLEC10A, CLEC4E, CLEC7A, CNPY3, COTL1, COXFA4L3, CPM, CPVL, CREG1, CREM, CSF1R, CSF2RA, CST3, CSTA, CSTB, CTSA, CTSB, CTSC, CTSD, CTSH, CTSL, CTSS, CTSZ, CXCL16, CXCL2, CXCL3, CXCL8, CYBA, CYBB, CYRIB, DRAM2, DUSP1, DUSP2, EMP3, EREG, EVI2A, EVI2B, FBP1, FCER1G, FCGR1A, FCGR2A, FCGR2B, FCGR3A, FCGRT, FCN1, FGL2, FGR, FOS, FPR1, FTH1, FTL, FXYD5, FYB1, G0S2, GADD45B, GLIPR1, GLRX, GLUL, GMFG, GPNMB, GPR183, GPR34, GPSM3, GPX4, GRN, GSTO1, HAMP, HAVCR2, HBEGF, HCK, HCLS1, HCST, HERPUD1, HLA-DMA, HLA-DMB, HLA-DPA1, HLA-DPB1, HLA-DQA1, HLA-DQA2, HLA-DQB1, HLA-DRA, HLA-DRB1, HLA-DRB5, HMOX1, HSPA1A, ID2, IER3, IFI30, IFNGR1, IGSF6, IL18, IL1B, ITGB2, JAML, KCTD12, KLF4, LAIR1, LAPTM5, LCP1, LGALS1, LGALS9, LGMN, LILRB4, LIMS1, LIPA, LITAF, LSP1, LST1, LY86, LY96, LYZ, MACROH2A1, MAFB, MAP3K8, MARCO, MFSD1, MGAT1, MNDA, MRC1, MS4A4A, MS4A6A, MS4A7, MSR1, NAMPT, NCF2, NFKBIA, NINJ1, NOP10, NPC2, NR4A2, NUPR1, OAZ1, OLR1, PFN1, PHACTR1, PILRA, PLA2G7, PLAUR, PLD3, PLEK, PLIN2, PLXDC2, PPP1R15A, PPT1, PSAP, PYCARD, RAB31, REL, RETN, RGS1, RGS10, RGS2, RHOA, RHOG, RNASE1, RNASE6, RNASET2, RNF130, S100A11, S100A4, S100A8, S100A9, SAMHD1, SAMSN1, SAT1, SDCBP, SDS, SGK1, SH3BGRL3, SLC11A1, SLC16A3, SLC1A3, SLC31A2, SNX10, SOD2, SPI1, SPP1, SRGN, STXBP2, TBXAS1, TGFBI, TMEM176B, TMSB10, TMSB4X, TNFAIP3, TNFSF13B, TPP1, TREM1, TREM2, TUBA1B, TYMP, TYROBP, UCP2, UPP1, VAMP8, VIM, VSIG4, VSIR, YBX1, YWHAH, ZEB2, ZFAND5, ZNF331
Column: 41421_2021_271_MOESM18_ESM.xlsx-Table_S5-2-Marker_genes_of_CLUSTER_1_of_the_human_PDAC_single_cell_RNA_sequencing
Caption: B cell, T cell, fibroblast, and monocyte/macrophage (Fig. 1d; Supplementary Fig. S3 and Table **S5**)  Table S5

Paper: PMC8149399 (part 1 of 3)
